Paper: PMC11103966
Source: Rummagene, which extracts columns of genes from supplementary tables. Genes are given as human symbols even where the study used another organism, and not in the table's order.

Column: 13039_2024_Article_683.nxml-Table_4-Case
Genes (10): H4C3, H3C6, RNF40, H2AC7, H2BC4, SRCAP, H3C8, ZNF629, PRR14, PHKG2

Column: 13039_2024_683_MOESM2_ESM.xlsx-Sheet2-Gene_name
Genes (187): ZNF816-ZNF321P, H2BC7, OR52P1, CSTF3, WDR43, RNF40, FABP5, H3C7, LRRC74B, OR52B2, OR2M3, SCARF2, H2BC9, OR2L3, PRKX, BTN3A2, H2AB3, AIFM3, PCED1B, PPP1CB, VCX2, HFE, TRIM5, BTN3A1, OR2M4, QSER1, AMIGO2, H3C1, MSC, CRKL, CCDC102B, PUDP, OR52N4, SPDYA, H3C8, ZNF516, OR2L8, ZNF611, MYOM2, H2AC4, ZNF600, CFAP119, TSHZ1, SPSB4, LZTR1, OR2W3, OR2L13, GPR39, OR2L5, OR56A5, CNDP2, OR52N1, GALR1, OR52E8, TOGARAM2, NETO1, SOCS6, H4C6, H2BC8, OR2M5, RTTN, ZNF629, H1-6, OR56A1, H3C4, OR2T12, TCP11L1, ZNF689, ZNF407, SLC25A36, H2AC8, OR52L1, TMEM265, SNX7, VCX3A, ERVV-1, STS, KIAA1549L, ALK, H2AC6, TMTC2, H2BC5, ZNF74, TMX3, OR2M7, H4C8, OR56B4, H4C5, MBP, TRIM42, CLSTN2, BTN3A3, FBRS, ZNF816, FBXO15, MYH9, TMLHE, OR2L2, OR52E6, OR56A3, DIPK1C, H3C6, OR52E5, TRIM58, OR2T1, OR14A16, MED15, TRMT9B, H4C7, SRCAP, CD226, ZNF468, CNDP1, H2BC6, KLHL22, OR2T33, OR56B2, ZNF888, PTGR3, BTN1A1, ZNF320, OR52N5, DLC1, H4C3, OR2T8, OR56A4, H1-1, BTN2A1, H4C1, ZNF83, OR14C36, SNAP29, PLB1, SLC7A4, VCX, H3C3, TRIM22, DMD, PI4KA, H1-3, H2BC4, TRMT61B, PRR14, TRPA1, ANKRD30BL, HIPK3, SMIM21, OR56B1, F8A3, H2AC7, PHKG2, HMGN4, CLIP4, C18orf63, H2BC10, DOK6, SERPIND1, H3C2, ZNF28, H4C4, OR52N2, OR2AK2, OR2M2, DEPDC7, PLPPR5, OR2T6, PNPLA4, H4C2, CDH19, BTN2A2, P2RX6, OR2T4, OR11L1, LONRF1, TIMM21, OR52E4, PCARE, H1-2, CDH7, DSEL, H1-4, THAP7, CBLN2, CYB5A, H2BC3, OR2AJ1, ADAMTS16
